Paper: PMC12269974
Source: Rummagene, which extracts columns of genes from supplementary tables. Genes are given as human symbols even where the study used another organism, and not in the table's order.

Column: main.nxml-Table_1-Gene
Genes (18): MID1, HTT, PKD2, ABCA4, PKD1, ENG, SLC25A13, STK11, CYP21A2, TCF4, HSD17B3, SLC20A2, SLC2A1, GNE, ATXN2, NF1, PAX3, DMD

Column: main.nxml-Table_3-Gene
Genes (14): ENG, SLC20A2, HSD17B3, MID1, ABCA4, DMD, NF1, SLC2A1, PAX3, SLC25A13, PKD1, TCF4, GNE, STK11

Column: mmc1.pdf-0-Locus_ID; mmc2.pdf-13-Locus_ID
Genes (29): NOP56, ATXN7, DMPK, ATXN1, PHOX2B, ATN1, FMR1, HTT, CBL, ATXN2, GLS, RFC1, TBP, PPP2R2B, GIPC1, TCF4, PABPN1, CACNA1A, ATXN10, NIPA1, AR, C9orf72, JPH3, CNBP, CSTB, AFF2, DIP2B, ATXN3, FXN

Column: mmc2.pdf-8-Unnamed_0
Genes (8): GNE, SLC20A2, MID1, NF1, PKD1, ABCA4, ENG, STK11
